Paper: PMC7036260
Gene lists read by software from the paper's tables and supplementary files (Rummagene). Names were converted to human gene symbols, whatever the organism studied; row order is not kept.

Column: 13073_2020_719_MOESM3_ESM.docx-0-Gene
Caption: Pre-designed siRNAs (Additional file **3**)  Additional file 3: Table S1. Summary of genes differently expressed after POLR1D knockdown in both HT29 and SW480 cells and their expression levels in TCGA dataset. Table S2. Summary of all patient data for C216 and C129. Table S3. Summary of all the siRNA oligos
Genes (44): VEGFA, DPEP1, DOCK11, POLR1D, ATF3, SESN2, LGALS1, HSPA13, GPX8, EREG, XBP1, PPP1R15A, CLIP4, DDIT3, SP5, STRC, MTHFD2, ULBP1, CTH, SLC38A2, ANXA1, MUC12, SULT2B1, APOL6, SLFN5, BEST1, INSIG2, PROX1, HSD11B2, SLC1A4, SLC7A11, MOSPD2, AARS1, GPT2, ATF4, MORN4, CHAC1, GDF15, DDIT4, LRATD2, IL3RA, KIF21B, LONRF1, TUBB

Column: 13073_2020_719_MOESM3_ESM.docx-2-Target_gene
Genes (5): PAN3, CDX2, PDX1, LNX2, POLR1D

Column: 13073_2020_Article_719.nxml--Gene
Caption: Biozym Blue S’Green qPCR Kit (Biozym, Hessisch Oldendorf, Germany) and pre-designed RT-PCR primers (Table **2**)  Summary of all RT-PCR primers and PCR protocols usedFLT3VIMCDH1POLR1D (V1)POLR1D (V2)PAN3CDX2PDX1LNX2GAPDH
Genes (8): PAN3, CDX2, LNX2, PDX1, GAPDH, VIM, CDH1, FLT3
